Paper: PMC6701076
Gene lists read by software from the paper's tables and supplementary files (Rummagene). Names were converted to human gene symbols, whatever the organism studied; row order is not kept.

Column: 13046_2019_1372_MOESM19_ESM.xlsx-qPCR_primers-Gene
Caption: cells, activated dendritic cells, and M2 macrophages, among others (p < 0.001) (Additional file **19**)  Table S10. CIBERSORT analysis results depict the fractional representations of 22 hematopoietic cell types present in the gene expression profile of each cytolytic subset in colon (COAD) and rectal (READ) cancers, respectively. Columns represent cell types from the signature genes file and rows represent deconvolution results for each tumor sample in each cytolytic subgroup. Filtering was set at p = 0.05 with 1000 permutations during analysis. All results are reported as relative fractions normalized to 1 across all cell subsets. P-value: Statistical significance of the deconvolution result across all cell subsets; useful for filtering out results with a poor “goodness of fit”. Correlation: Pearson’s correlation coefficient (R), generated from comparing the original mixture with the estimated mixture, the latter of which is calculated using imputed cell fractions and corresponding expression profiles from the signature genes file. Of note, the correlation is restricted to signature genes. RMSE: Root mean squared error between the original mixture and the imputed mixture, restricted to genes in the signature gene file. (XLSX 10 kb)
Genes (13): ACTB B2M CD8A FOXP3 GAPDH GZMA IDO1 LAG3 MLH1 MSH2 MSH6 PMS2 PRF1
